Source: Rummagene, which extracts columns of genes from supplementary tables. Genes are given as human symbols even where the study used another organism, and not in the table's order.

Genes (371): PILRB, PRAMEF4, JAKMIP2, FAM174B, ARHGEF35, FLNC, ACAN, LOXHD1, MICALL1, TRPM7, SH2D3A, TSPAN11, DCBLD2, DAP3, ZNF107, MB21D2, CELSR3, MEX3D, SIAE, SLC26A9, KAT6A, PCDHA3, CUL7, ADGRF4, VWF, SHARPIN, DRD5, USP31, ZFYVE28, CCDC57, HLA-DQA1, PHIP, BUD13, BNIP2, SYNE1, MZF1, TRIOBP, RCL1, NOSTRIN, BBS9, AARS2, KRT76, CDK13, NTNG2, SLCO1C1, NTSR1, WASF3, TGM7, HYDIN, ANKRD36B, GPLD1, ERICH6B, GJB4, OR2L3, DKK2, TXLNB, EVC2, ZNF697, BFAR, MUC17, C22orf39, GGH, GPR152, IQGAP3, PCDHGB2, CGREF1, PHACTR2, AGBL2, PER1, FAM3B, ADAMTS20, NIT1, FCN1, COBLL1, OR10W1, POGK, SETD6, CDHR3, JRKL, CYTH1, MAP4K5, PDZD2, DMRT3, KRTAP10-10, NOTCH1, GJC2, ACAP1, FANCI, VPS13C, SPATA31G1, BNIP5, CNTNAP5, SEMA4G, ZNF33A, CTSD, ADAMTS12, SVEP1, KRT1, AMZ1, ROBO3, PDCD6IP, CMPK2, A3GALT2, PM20D2, SCARB2, PRAMEF1, LCE1D, CRYGN, EXO1, KRTAP9-2, RIMS2, MUC4, DLL4, CYP2A7, SLC29A3, ZNF469, C17orf100, ZNF211, FAT4, NUP205, GRIN3B, GOLGA6A, OR13C9, KRTAP5-8, ACSM4, SARS2, SNTG1, BLOC1S2, IZUMO3, SNX19, CRB1, OR4A5, KCNG4, SREBF2, AOX1, ACTBL2, MYO3B, CLCN2, MIDEAS, IL4R, TEX15, HAVCR2, TSSC4, DAB2, CA9, OR2F1, ZKSCAN4, NUGGC, DEFA4, NBPF10, ABCG5, CNDP1, SMAD4, KIAA1217, FCGBP, TBC1D10B, ZNF775, PRH2, LPAR2, TFAP2D, MS4A3, TTN, TFR2, XYLT2, CLEC18C, ST6GAL2, ZDHHC12, OR4F6, OR51G1, TNRC6A, PER3, CCR1, N4BP3, RBMXL3, DNAH17, RXFP1, MYBBP1A, SLC60A1, KRTAP4-12, CLCNKA, CEL, UVSSA, ITSN2, TAB1, CWF19L1, COL23A1, WBP11, PPP1R12C, AGL, TPGS1, FGD3, APOB, MOCS2, ZNF592, DNAI4, NTMT2, LMTK1, CYP2C18, LOC728392, PRRC2A, MPL, HAUS8, GTPBP10, GPR37L1, PLEKHA5, RPS5, RB1CC1, ZDBF2, KRTAP4-9, AXIN1, ALPG, ITIH4, PLCL1, ACSBG1, NCAN, FAM120B, KRTAP4-7, SCUBE1, ZNF74, HOXC11, RASAL3, PKD2L1, UBE2S, CD163L1, ANAPC1, PTPRN2, ADAMTS9, TRIM6, GRK7, ALDH3B2, ENDOD1, ATP6V1B2, NCKAP1L, PHLDB3, A1BG, CYP2B6, SPMAP2, KLHDC4, RGPD3, TRAPPC11, CNNM2, RNF103, MUC2, EOGT, ZFAND4, GOLGA8M, SMTN, CCDC92, SPAG17, WHRN, RNF207, KALRN, ZBTB38, NLRP5, EIF2B5, DMRTA2, TSPOAP1, PADI3, ZNF417, OR4C15, ZNF574, PROB1, TOR1AIP1, MUC16, KRT16, KIF18A, DHRS12, PSD3, TACC2, CENPB, LARP4, TTLL2, EFCC1, WDR62, PRDM4, AUTS2, RANBP2, TEX14, TUBE1, SLC16A3, CR1, LIAT1, C20orf144, AUP1, PPIAL4G, PPP6R1, ABCA13, FNIP2, TAS1R2, CARD11, RCBTB2, PPP1R3G, KRT79, TMEM156, SPATA31A6, TMEM247, ATP6V1G3, ARMC2, PLPPR4, NCKAP5, ZWINT, FCRLB, TCHH, ALG2, OR4D5, ADGRF3, F5, ZNF705A, MAFA, PCK2, ZXDB, TTC7A, SPRY4, KCNN2, CDRT15L2, HLA-DQA2, OR51B5, SYCP2L, MTDH, MED14, MAP1B, NCCRP1, LIPM, NBEAL1, IGLL1, RBM12B, KMT2B, OGFR, TACR3, LATS1, ARRDC4, STAB1, ERICH5, ODAD1, AAMP, CISD1, LRRIQ3, SLC22A24, ZNF273, SEC14L3, ZNF850, TRPM2, TSPYL6, STAB2, MADD, SHISA9, OR4N2, CYP2C19, ASB10, FSCN2, POTEG, SLC6A15, ANO2, CIT, PRR23A, PLIN4, ITPR3, CEP350, CD180, ZNF598, LOXL4, BMP8B, PNP, GBA2, GPATCH1, FMO2, ENDOG, MYCBP2, PRPH, VWA3A, MYOM2
Column: can-22-2224_table_s8_suppst8.xlsx-RCC119_somatic_snv_annovar_hg19-GeneName
Caption: SNV was detected by whole-exome sequencing of 19 ccRCC samples  Click here for additional data file

Genes (406): MEP1A, UBE2W, WRN, ZNF423, DDIAS, PLAGL1, SLC15A5, ASXL3, ALDH3B2, LYZL1, OR2M5, BRAT1, PXDNL, CPXM1, ABCB8, PGD, PPIAL4G, DMP1, RPL26, ANKZF1, CBLC, TMPRSS13, LFNG, PML, LOXHD1, USF3, PER3, ZNF181, SLC24A5, PKD1L1, DHODH, OR5L2, CPAP, PRR14L, UBXN11, SYNE2, TAMM41, HS3ST6, POTEE, RANBP17, KNSTRN, TERT, OR4A5, PHLDB3, ROS1, RANBP2, EIF3B, HSD17B4, AVPI1, KRTAP5-8, BMP6, PCDHGB2, FABP7, PLEC, SETD2, OMD, ADH7, ARHGEF40, SEC14L6, CBLB, ARHGAP27, KRT6B, APOH, CGREF1, CLTCL1, FANCA, SLC6A19, NOL3, PROSER2, SPSB4, ABCB11, PCDHB2, TOPORS, PSG6, MUC16, C2orf42, SLC24A1, FBLN7, PRAMEF1, CTNNAL1, KRT76, KRT1, OR4D10, HERC2, NHLRC2, KIAA1210, UGT2B10, XRCC4, UBAC2, RBMXL3, ZW10, ZNF22, OR5W2, ANAPC1, LMO7, CELSR2, KIRREL2, MALRD1, NAT9, CD24, IFNGR1, GPRC5A, DNAH17, TBXAS1, TPTE2, CSPG4, ECM2, NPIPA1, COL6A5, CIAO3, WWOX, AKAP11, ZIC5, TTN, LNPEP, VARS1, OPN4, ARRDC4, PILRA, EPS15, CELSR1, APOF, TASOR2, PEX6, PLEKHD1, MYEF2, SPINT4, PRDM16, WASF3, FBN1, GZMH, LRRC63, GTF3C5, WDR36, KAT6A, RHOC, KRTAP17-1, REXO1, ADAMTS9, POTEG, NEB, TEKT1, NUMBL, TMEM102, SPRR4, CLEC3A, NPIPB6, PIK3R2, MCMDC2, USB1, PLEKHM1, ZNF766, CYP2B6, DNAAF11, MUC12, THADA, KCNIP3, NOMO1, CFAP65, DGKH, SCRIB, ABCC1, SLFN11, CLEC4M, PRR12, PRDM15, SHC4, ASAP3, COL11A1, OR2F1, COG2, NCOA3, VWCE, C19orf44, COL1A1, WDR19, POFUT2, MBOAT4, SYNGAP1, SYCE1L, OTOA, SULT1A2, HK3, ING4, FRAS1, PKN3, KIF1B, ATP2B3, USH2A, APOE, NAXD, GLI3, PTTG1IP, NLRP5, CD5L, VPS53, PIP5K1B, LRRC31, WDR70, FAT1, TTLL2, CAPN10, INMT, STXBP5L, FAM3B, TGM5, HYAL1, NUTM2B, MPEG1, ZNF417, IPPK, WASHC2C, DRD5, APCDD1, VHL, APEX1, GLOD4, ADAMTS20, LCOR, SEMA4G, CPO, TRIO, PCDHB4, OR8B8, OR2L2, PRR23A, TCF19, EFCC1, NOL8, OR2L8, HTT, HRH1, SLX4, MBD6, KIAA1549, UROS, TCHH, MUC2, KLHDC9, PCF11, CMYA5, CST7, PCDHB15, TTF2, GEMIN4, TARM1, FBRSL1, CELA1, RYR2, LGR4, SLC16A11, CDH5, PRDM9, FLG, KRT72, POTEC, MACF1, GLI1, LMCD1, EEPD1, CRLF1, NUSAP1, VWF, ZNF862, LIPI, SERPINA10, ZNF559, MAP7D1, PLA1A, ADAD2, HPR, COL6A3, OSCAR, TENM2, SCN9A, MFSD6L, FBN3, COL5A1, NAA60, FAT2, PRH2, TMEM247, PCDHB3, CROCC, NUMA1, HDGFL3, SLC30A8, GPR158, CCDC88C, MBLAC1, MYO10, TLR1, SMARCD3, EME2, SERPINA9, L3HYPDH, SIGLEC11, TRIM36, FREM3, TLR7, PRR23C, SLC38A11, DCBLD1, ADAMTS6, DLGAP1, NDUFV3, FSIP2, COL15A1, ZFPM1, KLK3, RGPD3, PBXIP1, SEC14L3, AHNAK2, MUC5B, ANKRD11, NEIL1, ACSM5, WHRN, IRX6, ZNF83, ZNHIT2, KRT82, HEATR6, EEF1B2, USP44, VPS8, CTNND1, LOC728392, PARP10, SETX, BMP15, MELTF, CCHCR1, DST, DSG3, PRAMEF2, DNHD1, PCDHB5, CHEK2, OXCT2, IL12RB2, PCDH12, NDUFA10, RYR1, RXFP4, NTN4, TTC14, GABRP, TOGARAM2, SPATA12, COL3A1, OBSCN, LRRC37B, GOLGA8J, AURKB, ROBO2, F2RL2, SIPA1L3, IGFN1, CGRRF1, TMEM150A, OR8J3, INTS14, ELOA2, ARHGEF10L, C2CD4C, DTHD1, MFRP, PRRC2B, LRRC3, CFAP45, MAST2, ADAMTS14, KIF18A, SLITRK5, MLH1, TMTC1, IQCH, PRAMEF4, IRF5, ARHGAP32, ADGRV1, FAM186B, ZNF469, TMEM123, TRPV3, C11orf16, ACP3, PLEKHO2, PPP1R10, ATP9B, ATG16L2, TLN2, RCVRN, TXNIP, EML2, KRTAP1-3, PRSS3, MTCL1, DENND4C, CKMT1A, NKPD1, NLRC3, PALM2AKAP2, F13A1
Column: can-22-2224_table_s8_suppst8.xlsx-RCC120_somatic_snv_annovar_hg19-GeneName
Caption: SNV was detected by whole-exome sequencing of 19 ccRCC samples  Click here for additional data file

Genes (12): KRT14, CA9, CD24, VHL, TP53, KCNU1, SETD2, PBRM1, ZUP1, MTOR, SNTG1, NKX2-4
Column: can-22-2224_table_s3_s5-s7_s10-s18_s21_suppst3_st5-st7_st10-st18_st21.xlsx-Table_S10-Table_S10_Exome_sequencing_of_common_mutated_genes
Caption: Table S3, S5-S7, S10-S18, S21  Click here for additional data file

Genes (2202): SEC14L6, SMARCAD1, ADAMTS9, RAB3D, RPL30, CHTOP, KREMEN1, U2SURP, ALDH16A1, FMN2, ZC2HC1A, RHOA, TMPO, RPL10, STRBP, ECD, TUBA4A, HNRNPAB, SEC14L4, BIRC6, CFAP69, CCT5, NRBF2, SESTD1, DZIP1, NLRP14, CXorf58, KTN1, GRN, KNL1, TNNC2, RPS4Y1, ZNF285, MTERF4, SYBU, ABCB7, GGCX, HSPA13, SHROOM2, FERMT3, DDX18, TSNAXIP1, TPD52L1, KIF7, EFTUD2, DEPDC5, EIF4G2, RBM10, ZNF33A, P4HA1, HOOK3, IQGAP3, NAA15, EEF1AKMT4-ECE2, ZNF445, METTL14, RPL23, USP28, NSRP1, TTC16, CFAP47, ATAD3A, RPL26L1, PTPN20, MERTK, PRSS2, KIF23, NAA16, CRTAM, KIAA0753, BCOR, TBCK, KRT73, MAP1B, FIP1L1, ERAL1, RBM25, OLA1, GAPDH, STAR, TUBAL3, NLRP2, FBXL13, NAXD, INPP5J, TAB1, PFKL, PABPC4L, STK31, FAF1, GALNS, OCEL1, SLC25A23, PBK, POLR1C, HSPA8, DNAJB8, RAB4B, BCKDK, PLEKHA4, SPEF1, CBY1, TMTC1, MTCL1, MYH14, TRIM50, DOP1B, SFN, FUS, GOLGA8H, HSPA4L, MED14, TTC21B, RAB15, NIPSNAP2, RPS4Y2, EEF1A2, TMOD3, CALM3, CSRP1, PNPT1, CLCA2, AHSP, U2AF1L4, GOSR2, ALDH3B1, HSPA9, HOXD3, TTLL12, HNRNPF, SON, ZNF84, LMNB1, H2BC5, ACTC1, SF3A3, CFL2, CDS1, TMOD2, HNRNPC, OLIG1, ELMO2, SLC25A5, MAN2A2, PUF60, CUL2, GNG11, MSL1, HNRNPA1L2, WAS, PIK3CG, UTY, HCRT, HIRA, CCDC87, IQSEC1, PPP4R4, EEF2, DOCK7, TMC4, INTU, FHL2, RPTOR, TBX21, TGM3, SLC6A2, SLC25A17, NACA2, EPB41L2, MYL6, VWA2, RTL1, GSDMD, GIGYF2, XPNPEP1, YBX2, JKAMP, H2BC1, TJP1, NIN, ACACA, TCF25, CAPN2, ITPR3, MPHOSPH10, ERC1, SNRNP70, CCDC181, FUBP1, HNRNPD, SYPL2, CCNK, FBLL1, MTCL3, BRSK1, TBL3, PTBP3, AP3D1, RACGAP1, TDRD5, FLG, SMG8, CAVIN1, TOP1MT, SERPINH1, TRMT5, ZCCHC2, XPO5, KHDRBS2, MUC5AC, H2AC7, H2BC12, EBF1, ENTREP3, CABP7, MYH6, HNRNPDL, FMNL1, MTMR4, ZNF644, RASA1, INPP5K, GPALPP1, ZFHX3, KPRP, IQGAP1, APC2, ADK, TPX2, LRRC49, SRSF8, CEP89, SNRNP40, YWHAH, KIFC2, DEPTOR, ALOX12, ZRSR2, KRT17, TCHP, MICAL3, ZC3HAV1, MYO5C, PSMC4, TTC14, POLR2D, ATP13A2, NEFL, GNL3, MRPL46, MCCC1, HNRNPH2, FHIP2B, GGN, LASP1, RBM15, RPS6, TNC, OR4A5, MAGEB2, UTP3, IARS2, UBB, PCDH19, SRGAP3, UBR4, CD24, SLC25A31, PITPNM2, ROCK2, SETD6, PRAM1, RAB11FIP4, SH3PXD2B, ZC3H4, ELMO1, RGS4, SLC2A14, CDH9, THNSL1, PRDX4, UTS2, LRRC59, RPN2, RBMXL2, STEEP1, SPRR2B, TREM1, HP, LMO7, CEP295, GOLGA8F, SYNE2, CFAP45, MYRF, KRT28, SF3B2, ERBB2, KRT10, MON1A, STING1, HSP90AB1, DDX21, RPS2, ZNF777, BLTP1, KCNH5, RPS8, MAP3K7CL, ZFR2, ARHGEF38, RNASET2, PHLDB1, ARGLU1, HNRNPCL2, PRC1, SLC25A6, SLC25A25, RBM23, SEMA4C, ZSCAN5C, PDLIM5, TAX1BP1, ZBED2, H2AZ2, STK4, ZC3H13, KRT81, SUN1, HSPA14, ZFHX2, MRPL48, POLH, ZRANB2, LYAR, RALYL, RPL37, MBTPS1, ZC3H11A, LSM14A, SERBP1, RAB44, KRT86, MYO1B, BANF1, PDE2A, ADCY10, B3GLCT, RAB11FIP5, H2AC21, FOXRED1, WDR3, DUOX2, DDRGK1, ENO4, MCU, IQCE, CCDC59, WWC1, CT45A9, LUC7L2, DTWD2, THPO, USP48, PPM1B, MYO1F, CRIP2, HDAC8, EMD, NUMBL, THAP4, WDR87, TRAK1, CCDC136, BTBD7, RPS16, KRT6C, USP37, CROCC, MYO9A, APMAP, RPL36, H2BC13, SERHL2, PLTP, TRA2A, SPRR2A, SLK, MPST, MYH4, RPL5, GRIN3A, KHDRBS3, SPOUT1, RAB39A, ELMOD3, CCDC91, HEATR5A, USP26, EIF4A3, PRDX1, RAB35, GSN, HSP90B1, CLASP1, DHX9, PPAN, MYF6, PHF5A, PDE8B, PRKDC, MROH2B, RPL17, TAGLN3, ENO3, TMEM240, NBPF9, ZC3H11B, MTTP, CENPM, RABL6, GAPDHS, TXN, RSRC2, ZNF541, MAP4K4, YWHAZ, TEX15, RPL13, MAN2A1, COPB1, TUBA3D, HSPA2, H2BC21, FRMD4A, CDH4, GOLGA4, TBKBP1, MYH3, MIGA2, DNAH10, UBA52, EDEM1, NBPF4, FBRSL1, MAZ, VPS16, CCDC187, DDX27, ZNF182, GRID1, MRPL40, PGAM5, TPM2, HNRNPA0, ARL4C, MPP1, ATP7B, SH2D4B, MRPL37, CENPF, MYO3B, CLRN2, SF3A2, PLEKHG2, P3H3, SASS6, L1TD1, ZNF589, TJP2, CABP1, TANK, CCNB1IP1, ZNF440, PABPC1, CDX2, WWC3, PRR29, ABHD16B, PRRC2B, RIN1, SRSF6, KRT25, PCTP, TRIM23, RHOC, ARAP2, EIF4EBP3, ALDH1A1, EXOG, FMNL3, HNRNPU, SNRPG, FAT1, RAB43, ACTR2, CAPSL, ANKS3, FGF8, SCN10A, EIF4G1, SH2D2A, TRPM6, ANKRD18A, COPS5, CPSF7, HABP4, H4C1, CEP55, ARF5, MGP, CT45A8, ARHGEF5, EIF5B, TRIM56, BCAT1, ZC3H11D, BMPR2, SYNCRIP, KRT33B, CYTH3, ING1, ATP5F1A, CD2BP2, HNRNPLL, STAU2, DHX30, RFC3, SPAG17, DNAAF8, FERMT1, SKP1, MYO1A, SLF2, YY2, SLIT3, KRT85, DCTD, ARID5B, SDHAF1, GOLGA2, SAP18, KALRN, ING2, RING1, ALDH9A1, MYH11, PSMC2, ZSCAN12, NOP10, KRT79, SSBP1, GEMIN4, NBPF26, EXOC6B, C4orf17, ABCE1, HDAC1, OR10K2, HOXB3, DENND4A, JAKMIP3, ATP5PO, ITPR2, CETN1, GCC2, ACTN3, RPL32, CYP26A1, CCDC88B, KIF4B, KIF15, BUB3, URI1, BNC1, ANGPTL3, SLC4A9, CDK5RAP2, RP1, C4orf50, USP9Y, PATZ1, DDX17, PSMC5, RORC, PABPC1L2A, UTP14A, RECK, MCM8, COL6A3, ITPR1, RDX, SIPA1L3, MRTFA, HFE, LRIG2, CASP14, VIM, ANKHD1, DHX36, INTS7, SLC3A2, DNAJC9, MROH8, PODXL2, RAB27A, DLEU7, SRSF2, SPATS2L, DET1, LAMA3, HTR4, SSTR1, PPFIA3, FAM135A, TUBB2B, MRPL16, LAMB1, FGFR2, TSC2, TDRD6, TIMD4, PI4KA, DAGLA, TGFB1, PRMT8, CHERP, RPS10, MYO1C, SELENOS, PCBP1, HNRNPCL1, LACTB, CIP2A, GALT, PRRC2A, HSF5, HLA-C, PLEKHH2, SBF2, LMNB2, COG8, PRPF6, TC2N, BTF3L4, LRRCC1, PIK3C2G, DHX32, DNTTIP1, LOC102724594, TUBB4A, IQGAP2, CRIPT, GOLGA8R, TIAM2, RAB6B, CDHR1, QKI, PGD, ODAD1, VPS11, AKR1C8, TENM1, SNRPA1, RAB11A, PFKFB1, FARP2, PPP1R12A, TSC22D2, PRPF4, IKBKG, CC2D2B, MOB2, HIVEP1, RIMBP3, PCBP4, TBCD, ARF4, SAMD14, SNX4, ANKRD23, TUBB1, ZBED3, GAR1, SNRPD2, LRRC4B, DUSP23, VAV1, CACNA2D3, MFSD6, DDI1, KIF1A, PANK2, MLXIP, RPL7A, CDH2, OR4X1, ZNF570, SCYL3, KLHL41, SLC25A4, ERC2, ANKFY1, TAF9B, PALM, TRIML2, PDLIM7, DRG2, HDGFL2, RFPL4AL1, PRSS3, RALGAPA1, GNPAT, PICK1, TSC1, AMPD3, H2BC15, H1-3, HNRNPCL3, CHD7, TMCO5A, EIF4A2, GNL2, CACTIN, TDRD3, ST3GAL5, WDFY3, RSBN1, ACOT8, PRDM9, STK10, FBXW7, RUBCNL, PRPF40A, CEP43, NBPF6, INTS1, DDX42, KLC1, PLA2G4F, HLA-DQA1, KRT74, KIF3A, EEF1A1, PDE3A, STAU1, ITSN1, SF3B1, OTOA, RPGRIP1L, MYH7B, INTS8, ARL6IP4, RPL3L, GCDH, ACTBL2, GPX8, MYO1G, DGKD, PRMT5, TMEM135, ZSCAN5A, UPF1, FBN1, TMA7, PMP22, SORCS1, CSGALNACT1, GGA1, WDR33, HNF4A, CREB3, PRMT9, NBPF8, KIAA0586, S100A9, PSPC1, TAOK2, CUL4B, ITSN2, EPHX2, TPM1, ZNF207, MYO1H, KLC4, USH2A, POLM, POTEJ, TUBA8, CCDC18, RBMXL1, RPS23, RAB12, RPS11, ACTG1, PRKG1, LRRC10B, SBF1, MYOF, DOCK6, LRRC10, SACS, MYH9, CYP7B1, THEMIS, SPRR2D, MAK16, MRPL55, MYO1D, FLNA, SAP25, SREK1, NTPCR, DSC1, SPRR2F, NES, RETN, AGL, TAF9, CCDC78, MACO1, G3BP2, MYL9, CENPQ, TEDC2, DDX47, IDE, CCN1, RAP1GDS1, STAT1, XPO4, CEP350, SKAP1, KLC3, NOL10, KIF16B, RPS27, PABPC1L, CAV1, BDP1, CCNQ, SART1, CT45A2, HEATR1, VPS13C, EHBP1, ZZEF1, KLHL4, DRG1, HTATSF1, ZNF853, HACE1, BECN2, TMOD1, MTRF1L, RIMBP3C, DMKN, TPM3, JAKMIP1, GOLGA5, TRAF6, PFDN6, LINGO4, DCHS1, RBM39, SLC52A3, DLG5, EFHD2, RBM5, PYGM, PKM, NEK5, BPIFA2, CXXC1, MYO18B, DTX3L, RAB1A, UBAP1, U2AF2, ACTR6, GUCY2F, SLC25A3, YWHAE, H2AC25, WNK1, CEP85L, ALOX15, ACTN4, KRT3, MYH8, PPIAL4D, MYL4, ANOS1, CAPZA2, CXCR4, DCTPP1, ANKRD26, H2AJ, RBSN, RNF125, FXR1, FGD3, HOMER2, SF3A1, KIF5B, CPSF2, PDYN, TRIO, PACSIN2, PEX1, DHX8, USP19, SIKE1, HNRNPCL4, FMN1, AP4E1, CDH6, CTNNB1, SF3B6, RAP1A, KCNC2, MYH13, IRS2, KRT32, CDH1, CSE1L, CFAP36, HNRNPA1, TPM4, H2BC4, RAI14, CRB2, KANK3, PTCHD3, RBMXL3, NME5, TUBA4B, EEF1B2, HLA-A, RAB11FIP3, CIITA, ASTL, H1-6, IGFLR1, EIF3L, DGKE, MTIF2, FLACC1, NLRP13, RAN, PDGFC, XDH, VARS1, ABCC6, ESPN, IARS1, MX1, TEX30, SCNN1A, HAP1, SLMAP, RADIL, USP10, CFAP263, PNN, KRT23, HLA-B, BAIAP2L1, MED12, ILF3, TSPYL2, DHRS7, DCDC1, INA, ITCH, TUT7, APOBEC3D, TOR1AIP2, SDCCAG8, RPEL1, GUCY2D, OR10K1, RAB37, PTPN13, NOL9, H2BC14, ACTR1A, RPS3A, GUSB, RHEB, LRIT3, ZNF462, PSMC1, TCOF1, CNOT9, TENT2, FHIP2A, H2BC18, AHNAK, LYRM2, TOP2A, SLTM, NFKB2, CAGE1, DDX41, BCL2L12, AMIGO3, MRPL57, RPL36A, LRRC14B, CCNC, DOT1L, KCNQ1, RAPGEF3, ITGAM, WASHC4, MYH7, GOLGA8Q, HSPA5, GOLGA8T, ZNF268, SPRR2E, PLA2G4E, FYCO1, BBS9, RPLP2, DNAH12, SEPTIN7, LNX2, PLCB4, ZFR, INMT, TUBA1C, H1-1, TFIP11, FAM3D, RPL3, ZNF624, VCL, RASGRF1, GEMIN5, ATP5F1C, RAB14, CCDC43, COLGALT1, TMEM156, KCTD14, DDX39B, RSU1, C8G, SRGAP1, CDK11A, BAZ2A, DIAPH3, CDK4, TM9SF4, TPR, ARHGAP22, SRRM2, GIMAP5, CCNDBP1, CSF1, CFLAR, HNRNPM, ALDH1A2, HMCN2, BUD31, PHF6, KRT26, C11orf98, ASPM, MPEG1, EFHD1, MRTFB, CCDC77, SEPTIN2, MYL3, PAXIP1, EIF2S3B, ARHGEF40, MYH10, CDK5R1, TTF2, SPRR2G, ZBTB48, WWC2, HNRNPR, POTEI, ELAVL4, PAXBP1, MSH4, CTTNBP2, IMPDH1, TUBB8, ALYREF, BCL11A, MTUS1, MORC1, NOP58, MTR, GOLGA3, FCHSD1, KRT83, VARS2, MTCL2, SRSF11, TRA2B, RYR3, ZCCHC18, SNRPD3, IGF2BP1, DDX25, APOBEC3C, HNRNPUL2, WTAP, REV3L, ACTB, MAP1A, ZNF292, FER1L5, PKLR, SRSF7, KCNK6, H1-2, CCDC13, TUBB2A, DLGAP2, MYO5B, THRAP3, KRT15, OR10J4, MBIP, ANK2, KRT27, RPS14, HAUS8, ZC3H6, FMR1, PLEKHO2, BRD10, HNRNPA1L3, TIMM10B, SUPT16H, TCERG1, KHNYN, ANAPC4, SLC25A48, KIAA1671, RPL36A-HNRNPH2, RPL22, RBMX, CAAP1, GTF3C1, PPFIBP1, WIZ, TRIM69, CMIP, PCDHB14, ASPH, ZNF594, SMC1B, RPL38, RAB9B, PFDN2, SHCBP1, ELAVL2, FAM76B, MTMR14, ADAMTS7, CDAN1, TUFM, SLC75A1, OTULIN, BTN2A1, SPTA1, KRT18, TSR1, TMEM218, TMPRSS13, EWSR1, RPL17-C18orf32, FASTKD5, H2BC26, MYO16, TARBP2, PRPH, DDX3X, TRIM11, NR1H4, NOXA1, DOCK11, DYNLL2, TCHH, H1-5, UPF3A, SRPK2, EBF2, CEP295NL, ANO8, PLA2G4B, LAMC1, RBM6, LRRFIP2, CDK6, ITIH3, KRTAP15-1, NSD3, BANP, ARL4A, CLIP1, RAB8B, CARD6, ALB, NUDT17, LRRC42, SDCBP2, OPTN, CWC15, RPS10-NUDT3, UBE2L5, PPIAL4A, RPS27L, FCER2, NLRP5, RNF135, LRCH3, H2BC17, CFAP44, PIM2, CDC23, XRCC5, HPGD, PRPF3, ZMYM1, DYNLL1, PRPF8, DHX35, RBMS1, GREB1L, BBS7, PRRC2C, LZTS1, H2BC12L, TPI1, MRS2, PABPC4, HSPA1A, FOXM1, MYH2, SF3B3, RAB41, RBPMS, TTN, CLIP2, RHOB, CNPY4, CCDC170, TMC1, LMNA, KHSRP, TTI2, FILIP1L, HNRNPL, TUBA3E, BUD13, RPS17, LRRC23, FLNB, POP1, GIMAP1-GIMAP5, GSTA4, AKAP1, U2AF1, MFAP1, CYS1, TOP1, RGSL1, SETX, WDR37, NPTX1, AFG2A, SMIM8, FOXI2, GOLGA8G, LRPPRC, SUB1, ACACB, RPS9, TBK1, MAP3K2, HLA-G, PPFIA2, MYO10, CPSF4L, ATP6V0E2, RAB10, ATXN2, SRA1, PRPF31, RFC2, ANKRD42, RBMS3, RPS25, ACSBG1, SNRNP200, USP8, H2AC14, PLEKHH1, RPS15, OPA1, KRT31, COPE, NHP2, ZNF300, COX7A2, DENND4B, TYRO3, FAM135B, CFAP54, RPL35A, SUPT5H, DRC3, FREM3, KIF1C, RPE, EEF1G, ALK, ALG2, RYR1, H2AC12, RPL31, RPLP0, SAP30BP, KLC2, PLCL1, TGM4, TP53, TUBB8B, SPTLC2, USP9X, PRPF40B, MPRIP, XPC, FTO, TUBGCP2, KIF3B, SNAPC5, UTP20, KRT9, TTC21A, PPP2R5A, PLVAP, RANBP1, NSL1, SPATA31D1, ACTN1, RRBP1, PSIP1, NEK1, PAPOLA, PAFAH1B1, TUBB3, MARF1, MTMR8, LRRC47, YY1, SRSF5, KRT39, CYP19A1, NOS3, CT45A10, NUMB, ECPAS, POLL, OR14I1, GRIK4, PLEC, GFM1, SCN2A, TMEM232, PPIB, IL18RAP, STARD9, TRPV5, RAB27B, AUTS2, DDX3Y, CHD8, PABPC3, PTBP1, HERC2, PPIA, PRMT1, LATS2, TLR9, SLC22A23, PPAN-P2RY11, RBM22, FBXO40, NSUN2, KAT6B, PACSIN1, ATP5PB, TTBK2, PSMD3, FBXO16, SP110, LHX3, SF3B5, ZC3H14, SKIC2, MATR3, PSMD10, PPFIA1, SMCR8, ISM2, CCDC200, TAF6, ZCCHC12, DDX10, PDCD6IP, ALDH3A2, CFAP92, H2BC11, ACAA2, RAP1B, EIF2S2, HSPD1, NEFH, MGAT4C, RAB33B, RBMS2, POLR3G, ZNF30, ESRRA, ZNF630, EEF1D, ATAD3C, RPL13A, RPL26, ITPRIPL1, SMG5, MYL12B, KRT2, RACK1, RFPL4A, RSL1D1, SRSF1, DPP8, ZNF117, ERH, ZNF157, NOP14, PCMTD2, RAB30, CD207, KRT72, ATP4A, UBE2L3, KIF6, RPL19, FGFR1OP2, KRT76, MSN, CHFR, GPATCH4, ZMIZ1, KMT2C, KRT20, SPATA31E1, KRT75, HLA-DPA1, FERMT2, PRKRA, G2E3, MRPS15, SGPL1, CASKIN1, KRT1, SCAF11, UMOD, C1orf87, SSB, FBL, KIF20B, EXOC6, RABGAP1L, RORB, RPL7, IFIT2, STOX2, PCBP3, CFAP52, CEP131, ZMPSTE24, HOOK1, KRT6A, RPL4, MAP2K5, RAB3C, STAMBP, PPIAL4F, UBN1, DIPK1A, TCEAL1, EIF2S3, FGA, SHISA8, ICE1, DDR2, PDCD11, DES, DSG2, SF1, TTLL6, OR11H6, LUC7L, CCDC88A, ZNF852, ALDH1A3, PDE4DIP, MMS19, SRSF4, UTP14C, YWHAB, P4HB, PNMA8A, TMLHE, AP1S3, GRIN2C, RAB11B, PIK3C3, RAB3B, XRRA1, CHRDL1, SF3B4, DSG1, FAM120C, DDX60L, DUOX1, RPSA, RPS5, ARFGEF3, H2AC11, TGFA, RPS6KL1, SPAG9, SPTB, IQSEC2, HNRNPA3, RPS24, NUCLEOLIN, DDX50, SSTR2, MYH1, ACADVL, RNF2, ZSWIM8, CPVL, PPIAL4G, DAB1, RPL24, PHLDB3, STK3, KRT33A, KRT38, H2AC1, KIF21B, HLA-E, H2AC4, RTCB, KRT80, SNAI3, ZCCHC13, FOXK1, USP47, TSC22D1, PPP1R21, GRM5, RPAP3, PIAS1, VAV3, SRSF3, ANXA2, TMTC3, LAMA4, HSPB1, MYL2, GOLM2, FGFR3, PLCE1, PSG9, MCM3, ABCF2, ZFAND5, STK11, SMCHD1, KRT84, CAPZB, COPA, PSMC3, CLEC4M, RAB39B, DNAH9, FJX1, CPSF1, FILIP1, AMPD2, DLC1, JAK2, CPNE9, MLLT6, B3GNT2, AGBL1, DNAJB6, RPS4X, MAOA, REM2, PIEZO2, KIF19, FMNL2, ELAVL1, CCDC102A, FSIP2, SNRPB2, IVL, HEXB, PLXNB2, SLC2A3, SRCIN1, WDR83, KRT24, ADD3, TMEM53, DBH, ACIN1, UBAC1, GTF2E1, DSCAML1, NPHP1, PFKM, KRT4, OSBPL9, SMC5, TMEM207, PLEKHG7, CKAP4, ESPL1, GAPVD1, ALG13, ITGAD, HSPA6, H2BC3, PYGL, CALM1, MYBBP1A, MTRF1, SNRPE, FAM184B, RPS15A, NOL12, KRT77, AGO2, UBE4B, RPL36AL, RPS19, RPL6, SNRPA, TOP6BL, IPO13, CYB5R3, GJA1, BBOF1, RPL29, SKAP2, PSMD5, CFL1, RB1CC1, GSE1, ZDHHC20, EPPK1, KRT36, RGL2, FRMPD2, PPM1K, ZBTB40, KIF4A, H2AZ1, DICER1, RAB6A, RPL35, RNF40, GOLGA8S, H2AC18, H2AC20, MYL1, KRT14, EBF4, SNRPD1, DDX39A, SNX20, MPP3, PDCD5, GEM, CAPZA1, HERC1, FXR2, NBPF10, KHDRBS1, PYGB, NRXN2, EZR, L3MBTL1, LAMB3, SEC62, RIMBP3B, MDGA2, IRAG2, RPS27A, KRT7, ESF1, ETNPPL, ZNFX1, NEFM, RPL23A, KRT12, RAB3A, EXOC7, PPIAL4H, H2BC9, TUBB, PHF24, DHX16, CCDC121, RPS18, IL1RAPL2, CNNM1, SFPQ, RPS13, CEP41, DDX5, CEP162, RPS7, PIK3AP1, CDK11B, HLA-DQA2, POLR3B, TBCE, RAB4A, PPFIA4, KCNH1, TMPRSS15, KRT34, MYLK2, TAF4, NBAS, WFIKKN1, KRT71, ZC3H15, CREM, MTREX, PRPF19, RRAD, TRAPPC8, TUBGCP3, CNTRL, MYLK3, KIFC1, C5orf22, GTPBP4, CENPE, SLIT2, CFAP57, AGO4, RASA3, CPSF6, FLG2, RPL21, RFXANK, CSHL1, RAB34, SLC33A1, NALF2, LYRM9, CETN2, ZFP42, MAP7D2, DOCK10, TMEM134, RALGAPA2, TSSK1B, YBX1, ZSCAN5B, TXLNB, DHX15, PLCH1, KIF13B, MBD3, CEP164, ATF7IP, PCBP2, EPX, NGRN, MRPS11, LTV1, SRPK1, TRNT1, PGLS, NCAM2, KRT8, RIC8A, CPSF4, MYL11, DYNC1H1, GOLGA8A, NDUFS1, METTL22, RPL10L, GARIN1B, DDHD1, ALDH3A1, RPS26, AS3MT, SH3RF1, AGO1, HELZ, STMP1, ZFYVE19, DGLUCY, PRSS51, KIF5A, MYO1E, RPL8, CD209, NIBAN3, TRAF3IP2, TLK2, VEZF1, TRIP11, TLN1, RPL18A, CEP83, TAF4B, TEX36, KIF5C, SART3, S100A6, BGN, ACTN2, RPS3, NRG1, POTEF, OR14A16, CHPF, RCC2, HDAC2, MAGEC1, FRMPD3, MAP2, KMT2D, KMT5A, P4HA2, KRT19, GTSE1, MYL10, RPL11, SRPK3, KRT13, RPS29, COP1, AP3S1, SQOR, HNRNPA2B1, TGM2, PITRM1, ATR, MYRFL, NIFK, TSGA10, DYTN, FRYL, NACA, STPG2, HS3ST1, STIP1, SCRN2, FLNC, MYL6B, H1-4, UBC, MYO15A, TAF15, KRT35, CHN2, SEPTIN14, CDH3, EHBP1L1, NOA1, MYL12A, RTTN, FGD6, DEK, FAM120A, FANCE, BRPF1, ECEL1, GOLGA8O, IGF2BP2, CAPNS1, MAP7D1, EPS8L3, ATP6V1C2, TOPBP1, XPOT, SIRT2, MYO5A, IGF2BP3, CDK5R2, FBXO32, USP40, FYB1, EIF2AK2, DNAJB2, DOCK8, IMPDH2, FBXO36, POLA2, SCN1A, CRIP3, KRT16, PRODH, SZT2, BCHE, NGLY1, SRSF9, EFCAB6, RPS20, NPBWR1, BCAS2, VIRMA, PDE6C, RPL12, BAG1, SIK1, SACK1D, YAP1, CNBP, NOL6, ULK2, STAB1, DRC7, PCNX1, GOLGA8J, UPB1, TUBB4B, SERPINA11, RAD18, NCOR1, STRA6, HNRNPUL1, APOA4, CEP112, RALY, CAMTA2, CEP126, NUDT21, SLC19A1, NAT10, KRT78, ERCC6L2, FAM78B, MRPL14, LRRC43, MNS1, EMILIN2, COQ8B, CCDC40, IGFBP3, RASEF, ANAPC2, GBP6, COL28A1, LHX4, DGCR8, CALM2, VWA8, ZMIZ2, RNF220, ZMYND8, EPHA5, BTF3, UNC13D, XRCC6, ACTA2, EIF4A1, EAF1, LRRC40, MUC16, GOLGA8M, BRD2, CCDC57, CHD9, RABGAP1, ZNF318, MAP7, PLEKHG4B, YBX3, PPARGC1B, SNRPB, MACF1, JMJD4, HUWE1, PPIAL4E, GDAP2, E2F5, EEA1, EMP3, CEP290, MYO19, ALDH3B2, CCDC169, ZCCHC8, LAMC2, OR52E2, MAML1, CNTLN, SKA2, ACTA1, SLC2A1, ANKRD28, NINL, NDFIP2, NPM1, ARF1, SLC12A3, KIF1B, CALML3, HSPG2, EPB41L3, HSPA1L, CACNA1G, ILF2, ARF3, GOLGA8K, SRGAP2, TUBA1B, NONO, CCDC88C, C22orf15, RRP1, NPDC1, GOLGA8N, PRR12, KRT5, PRSS1, JUP, NOL4L, PRAMEF4, RANBP2, RIC8B, KMT2B, LOC400499, DNAAF19, TUBB6, TRAF3, NUMA1, SOWAHB, CAVIN3, MAGEC3, RAB1B, APEX2, MGA, LRATD1, ABCA13, CEP250, PDE4C, PLXNC1, ANKRD18B, UBN2, RUSF1, CLTB, SNW1, PRDX2, ZFP36L1, NKX1-1, ITPKC, RRP1B, BSN, WBP1, DIPK1C, PTPRN, HLA-F, FN3K, PEG10, NLRP4, H2BK1, CTC1, SV2A, FAM161B, ACTG2, DPP9, ACR, CMTR2, NUSAP1, TAF5, EIF2S1, AJM1, DPY19L2, APOB, TEAD2, GOLGA8B, HNRNPK, HDAC3, ADAR, GOLGA6L6, MCCC2, MED12L, FARSA, DNHD1, DDX46, PTBP2, CPS1, ALDH2, NRDE2, HSPA1B, H2AX, ATAD3B, TUBA3C, IPO11, SWAP70, ECE2, PDAP1, TNRC18, LCT, ST6GAL2, PKD1, HPR, NFKB1, TRPV4, DHX29, ALDH1B1, PTCD3, DSP, SNRPF, RPL28, FOSB, CABP5, LUC7L3, RBM17, ZNF26, PPIL4, SMYD3, HSP90AA1, NR5A2, ARHGAP6, PCM1, PTK6, WASL, KRT6B, GFAP, CDC5L, NRK, TUBA1A, SAMD11, PCDHGA4, POM121L2, RAB8A, JADE3, VPS53, PAIP1, RHBDL3, FZR1, ABHD15, C1orf56, LEPR, SLC25A44, INPP5B, POTEE, PRPF38A, FAM107A, DDX4, CCDC191, PC, PGR, SNRPN, STX7, PFKP, FNBP1, PAGR1, CAMTA1, NIPSNAP1, KRT37, CCDC141, ATP6V0A2, BCLAF1, RBM7, ZMYM3, HNRNPH1, H2AC6, RPN1, PPIAL4C, JAML
Column: can-22-2224_table_s3_s5-s7_s10-s18_s21_suppst3_st5-st7_st10-st18_st21.xlsx-Table_S13-Unnamed_3
Caption: Table S3, S5-S7, S10-S18, S21  Click here for additional data file

Paper: PMC9978887 (part 3 of 4)
